Source: Rummagene, which extracts columns of genes from supplementary tables. Genes are given as human symbols even where the study used another organism, and not in the table's order.

Genes (887): A1BG, A2M, ABCA7, ABCB10, ABCB6, ABCC1, ABCC4, ABCC5, ABCG2, ABHD14B, ABHD16A, ACHE, ACKR1, ACLY, ACP1, ACSL3, ACSL4, ACSL5, ACSL6, ACTB, ACYP1, ADA, ADD1, ADD2, ADD3, ADGRG4, ADISSP, ADK, ADSL, AGO2, AGPAT3, AHCY, AIDA, AK1, AKAP19, AKR1B1, AKR7A2, ALAD, ALB, ALDH1A1, ALDH3B1, ALDH9A1, ALDOA, ALG11, ALG5, ANK1, ANK2, ANKH, ANKRD13A, ANXA1, ANXA11, ANXA2, ANXA4, ANXA5, ANXA7, AP1B1, AP2A1, AP2A2, AP2B1, AP2M1, AP2S1, APEH, APH1A, APIP, APMAP, APOA1, APOC3, APOH, APOL3, AQP1, ARF6, ARG1, ARHGDIA, ARL15, ARL6IP1, ARL6IP5, ARRB1, ARRB2, ART4, ASL, ATIC, ATL2, ATL3, ATP11B, ATP11C, ATP1A1, ATP1B1, ATP1B2, ATP1B3, ATP2A2, ATP2B1, ATP2B4, ATP5F1A, ATP5F1B, ATP6V0A1, ATP6V0C, ATP6V0D1, ATP6V1B2, ATP6V1C2, ATP7A, ATP7B, AZGP1, BAG2, BCAM, BCAP29, BCR, BKGD, BLMH, BLTP2, BLVRA, BLVRB, BNIP1, BOLA2, BPGM, BSG, BTN2A1, C1orf198, C2CD2L, C3, C4A, C4B, C4BPA, C9, CA1, CA2, CA3, CAB39, CALD1, CALML3, CALML5, CALR, CAMK2A, CAND1, CANX, CAP1, CAPN1, CAPN5, CAPNS1, CAPZA1, CAPZA2, CAPZB, CASP14, CAT, CBR1, CCDC63, CCRL2, CCS, CCT2, CCT3, CCT4, CCT5, CCT6A, CCT7, CCT8, CD151, CD38, CD44, CD47, CD55, CD58, CD59, CD82, CD99, CDC42, CDC42SE2, CDC50A, CDIPT, CDS2, CDSN, CHIC2, CHID1, CHMP4A, CHMP6, CIB1, CISD2, CLDND1, CLTA, CLTB, CLTC, CNIH4, CNP, CNRIP1, COL5A2, COMT, CPNE1, CPNE3, CPOX, CPPED1, CPT1A, CR1, CRYGD, CSNK1A1, CSNK1G1, CSNK1G2, CSNK1G3, CSNK2A1, CSNK2A2, CSNK2B, CSTA, CSTB, CTDSP1, CTSD, CUL1, CXADR, CYB5A, CYB5B, CYB5R3, CYBRD1, CYC1, CYRIB, CYSTM1, DAAM1, DAGLB, DCD, DCXR, DDB1, DDI2, DDOST, DDX23, DDX41, DENR, DERL1, DHRS11, DHRS7B, DHX9, DIAPH1, DLG1, DMGDH, DMTN, DNA2, DNAJA4, DNAJB1, DNAJB11, DNAJB2, DNAJC13, DNAJC5, DNM2, DPM1, DPP3, DSC1, DSC3, DSG1, DSP, DYNLL2, EBP, ECM1, EEF1G, EEF2, EFNB1, EHBP1L1, EHD1, EHD3, EIF2S1, EIF2S2, EIF2S3, EIF4A2, EIF4B, EIF5A, EIF6, ELMOD2, EMD, ENDOD1, ENO1, ENO2, EPB41, EPB41L2, EPB42, EPHB4, EPHX1, ERBIN, ERGIC1, ERGIC3, ERLIN2, ERMAP, ERP44, ESD, ESYT1, ESYT2, F11R, F2, F8, FABP5, FAH, FAHD2A, FAM234A, FBXL20, FBXO7, FDPS, FIS1, FKBP4, FLG, FLG2, FLOT1, FLOT2, FN3K, FNDC3B, FSCN1, FTH1, FTL, GABARAPL2, GANAB, GAPDH, GAPVD1, GCC2, GCLC, GCLM, GDE1, GDI1, GDI2, GET3, GFUS, GGCT, GLIPR2, GLO1, GLOD4, GLRX, GMDS, GMFB, GMPR, GMPR2, GNA11, GNA13, GNAI2, GNAI3, GNAQ, GNAS, GNB1, GNB2, GNB4, GNG5, GOLGA7, GOLM1, GOLT1B, GOT1, GPI, GPX1, GPX4, GRHPR, GRK6, GSDMA, GSN, GSR, GSS, GSTM2, GSTM3, GSTM5, GSTO1, GSTP1, GUCD1, GYPA, GYPC, H2AC21, H3-7, H4C1, HACD3, HAGH, HBA1, HBB, HBD, HBG1, HBG2, HBQ1, HDHD2, HEBP1, HLA-C, HM13, HMBS, HNRNPA2B1, HNRNPK, HPCAL1, HPRT1, HRAS, HRNR, HSD17B11, HSD17B12, HSP90AA1, HSP90B1, HSPA2, HSPA5, HSPA8, HSPB1, HYOU1, ICAM4, IER3IP1, ILF2, ILF3, IPO5, IPO7, JAGN1, JUP, KATNAL2, KCNN4, KEL, KPLCE, KPNB1, KRAS, KRT1, KRT10, KRT13, KRT14, KRT16, KRT17, KRT19, KRT2, KRT4, KRT5, KRT6A, KRT6B, KRT6C, KRT73, KRT77, KRT78, KRT80, KRT9, LAMP1, LANCL1, LANCL2, LASP1, LCLAT1, LCP1, LDHA, LDHB, LGALS3, LGALS7, LGALS9, LIME1, LIN7C, LMAN1, LMAN2, LMNA, LNPEP, LNPK, LPCAT3, LRRC59, LRRN2, LTF, LXN, LYZ, MAN2C1, MARCHF8, MARVELD2, MAT2A, MBLAC2, MBOAT2, MDH1, METAP2, METTL17, MFSD1, MFSD2B, MGST2, MIA3, MIB1, MIF, MINPP1, MPDU1, MPP1, MPP7, MPST, MPZL1, MSN, MTAP, MTHFD1, MTPN, MXRA7, MYADM, MYG1, MYH9, MYL4, NAP1L1, NAP1L4, NAPA, NAPG, NAPRT, NAXE, NBAS, NCCRP1, NCEH1, NCSTN, NEB, NECTIN1, NEDD4L, NEDD8, NF2, NIF3L1, NME1, NME2, NPEPPS, NPTN, NQO2, NRAS, NSF, NUDT1, NUDT5, NUTF2, OLA1, OXSR1, P4HB, PA2G4, PAFAH1B1, PAFAH1B3, PAICS, PALS2, PARK7, PCBP1, PCMT1, PDCD6, PDCD6IP, PDIA3, PDZK1IP1, PEBP1, PEF1, PEPD, PGD, PGK1, PGLS, PGM2, PGRMC1, PGRMC2, PHB2, PI4K2A, PIEZO1, PIN4, PIP, PIP4K2A, PIP4P1, PIP5K1A, PITHD1, PITPNA, PITPNB, PKLR, PKM, PKP1, PLA2G4A, PLD1, PLIN3, PLP2, PLSCR1, PLSCR4, PNP, PNPLA6, POF1B, POLQ, POLR2A, PPCDC, PPIA, PPIB, PPL, PPME1, PPP1CA, PPP1CC, PPP2CA, PPP2R1A, PPP2R1B, PPP2R5B, PPP2R5E, PPP5C, PPP6C, PRAF2, PRDX1, PRDX2, PRDX4, PRDX6, PREP, PRH1, PRKACA, PRKACB, PRKAR1A, PRKAR1B, PRKCSH, PRMT5, PRNP, PRPF8, PRPS1, PRRC1, PSMA1, PSMA2, PSMA3, PSMA4, PSMA5, PSMA6, PSMA7, PSMB1, PSMB2, PSMB3, PSMB4, PSMB5, PSMB6, PSMB7, PSMC1, PSMC2, PSMC3, PSMC4, PSMC5, PSMC6, PSMD1, PSMD11, PSMD12, PSMD13, PSMD14, PSMD2, PSMD3, PSMD4, PSMD5, PSMD6, PSMD7, PSMF1, PTGES3, PTPA, PTPRA, PTPRD, PURA, PYCR3, QDPR, RAB10, RAB11B, RAB14, RAB18, RAB1A, RAB1B, RAB21, RAB23, RAB2A, RAB2B, RAB35, RAB39A, RAB3GAP2, RAB5A, RAB5B, RAB5C, RAB6A, RAB6B, RAB6C, RAB7A, RAB8A, RAB8B, RAC1, RAD23A, RALA, RALB, RAN, RAP1A, RAP1B, RAP2A, RAP2B, RARS1, RBKS, RDH11, RDX, REEP5, RELL1, RER1, RETREG2, REXO2, RHAG, RHCE, RHOA, RHOT2, RNF11, RNF123, RNH1, RP2, RPIA, RPL10A, RPL12, RPL8, RPN1, RPS18, RTN3, RTN4, RUVBL1, RUVBL2, S100A11, S100A4, S100A6, S100A7, S100A8, S100A9, SAA4, SACM1L, SBSN, SCAMP3, SCAMP4, SCCPDH, SCFD1, SCFD2, SCGB1D2, SEC11A, SEC22B, SEC61A1, SEC61B, SELENBP1, SELENOT, SEMA7A, SEMG1, SEMG2, SERINC1, SERPINB1, SERPINB12, SERPINB3, SERPINC1, SERPINH1, SFPQ, SFT2D2, SGTA, SH3BGRL, SH3BGRL2, SH3BGRL3, SKIC2, SKP1, SLC12A3, SLC12A6, SLC12A7, SLC14A1, SLC16A1, SLC1A4, SLC22A23, SLC25A3, SLC25A5, SLC25A6, SLC27A2, SLC29A1, SLC2A1, SLC2A14, SLC2A3, SLC2A4, SLC30A1, SLC30A7, SLC37A4, SLC40A1, SLC43A1, SLC43A2, SLC43A3, SLC44A1, SLC44A2, SLC4A1, SLC7A1, SLFN14, SMIM1, SMIM5, SNAP23, SNCA, SNX2, SNX22, SOD1, SPCS2, SPRYD7, SPTA1, SPTB, SPTLC1, SRCAP, SRI, SSR1, SSR4, ST13, STIP1, STK11, STOM, STUB1, STX11, STX12, STX16, STX2, STX4, STX5, STX6, STX7, STX8, STXBP2, STXBP3, SURF4, SVIP, SYNCRIP, SYNE2, SYNGR1, SYNGR2, SYPL1, TAGLN2, TALDO1, TBC1D15, TBC1D24, TCP1, TGM1, TGM2, TGM3, THEM6, THOP1, TKT, TLCD4, TM9SF3, TMBIM1, TMC6, TMC8, TMCC2, TMCO1, TMED1, TMED10, TMED2, TMED4, TMED7, TMED9, TMEM109, TMEM138, TMEM14C, TMEM167A, TMEM205, TMEM222, TMEM237, TMEM245, TMEM33, TMEM43, TMEM63B, TMOD1, TMPPE, TMT1A, TMX1, TMX4, TP53I3, TPI1, TPM1, TPM3, TPM4, TPP2, TRAP1, TRIM56, TRIM58, TSG101, TSN, TSNAX, TUBB4A, TXN, TXNDC17, TXNDC5, TXNL1, TXNRD1, UBA1, UBAC1, UBE2N, UBE2O, UBE2V1, UGGT1, UMAD1, UROD, USE1, USP14, USP15, USP5, USP54, USP7, VAC14, VAMP2, VAMP3, VAPA, VAPB, VAT1, VCP, VDAC3, VKORC1L1, VPS13A, VPS13C, VPS28, VPS37C, VPS45, VTI1A, VTI1B, WBP2, WDR1, WDR37, WDR91, XG, XK, XPNPEP1, XPO1, YBX3, YIPF6, YOD1, YWHAB, YWHAE, YWHAG, YWHAH, YWHAQ, YWHAZ, ZDHHC14, ZDHHC20, ZDHHC3, ZG16B, ZNF419, ZW10
Column: mmc2.xlsx-Tab_1_-_Solvent_precipitation-PG_Genes

Genes (756): A1BG, A2M, ABCA7, ABCB10, ABCB6, ABCC1, ABCC4, ABCC5, ABCG2, ABHD14B, ABHD16A, ACHE, ACKR1, ACP1, ACSL3, ACSL4, ACSL5, ACSL6, ACTB, ACYP1, ADA, ADD1, ADD2, ADD3, ADGRG4, ADSL, AGO2, AGPAT3, AHCY, AK1, AKAP19, AKR7A2, ALAD, ALB, ALDH1A1, ALDH3B1, ALDH9A1, ALDOA, ANK1, ANK2, ANKH, ANKRD13A, ANXA1, ANXA11, ANXA2, ANXA4, ANXA5, ANXA7, AP1B1, AP2A1, AP2A2, AP2B1, AP2M1, AP2S1, APEH, APIP, APMAP, APOA1, APOC3, APOH, AQP1, ARF6, ARG1, ARHGDIA, ARL15, ARL6IP1, ARL6IP5, ARRB1, ARRB2, ART4, ASL, ATIC, ATL2, ATL3, ATP11B, ATP11C, ATP1A1, ATP1B1, ATP1B2, ATP1B3, ATP2A2, ATP2B1, ATP2B4, ATP5F1A, ATP5F1B, ATP6V0A1, ATP6V0C, ATP6V0D1, ATP6V1B2, ATP6V1C2, ATP7A, ATP7B, AZGP1, BAG2, BCAM, BCAP29, BKGD, BLMH, BLVRA, BLVRB, BNIP1, BPGM, BSG, C1orf198, C2CD2L, C3, C4A, C9, CA1, CA2, CA3, CAB39, CALML5, CALR, CAND1, CANX, CAP1, CAPN1, CAPN5, CAPNS1, CAPZA1, CAPZB, CASP14, CAT, CBR1, CCRL2, CCS, CCT2, CCT3, CCT4, CCT5, CCT6A, CCT7, CCT8, CD151, CD38, CD44, CD47, CD55, CD58, CD59, CD82, CD99, CDC42, CDC42SE2, CDC50A, CDIPT, CDSN, CHIC2, CHMP4A, CHMP6, CIB1, CISD2, CLASP1, CLTA, CLTB, CLTC, CNP, CNRIP1, CPNE1, CPNE3, CPOX, CPPED1, CPT1A, CR1, CRYGD, CSNK1A1, CSNK1G1, CSNK1G3, CSNK2A1, CSNK2A2, CSNK2B, CSTA, CSTB, CTSD, CUL1, CXADR, CYB5A, CYB5B, CYB5R3, CYBRD1, CYRIB, CYSTM1, DAAM1, DAGLB, DCD, DCXR, DDB1, DDI2, DDOST, DDX23, DERL1, DHRS11, DHRS7B, DHX9, DIAPH1, DLG1, DMGDH, DMTN, DNA2, DNAJA4, DNAJB1, DNAJB11, DNAJB2, DNAJC13, DNAJC5, DNM2, DPP3, DSC1, DSC3, DSG1, DSP, DYNLL2, EBP, ECM1, EEF2, EFNB1, EHBP1L1, EIF2S1, EIF2S2, EIF2S3, EIF4A2, EIF4B, EIF5A, EIF6, ELMOD2, EMD, ENDOD1, ENO1, ENO2, EPB41, EPB41L2, EPB42, EPHX1, ERBIN, ERGIC1, ERMAP, ERP44, ESD, ESYT1, ESYT2, F11R, F2, F8, FABP5, FAH, FAHD2A, FAM234A, FBXL20, FBXO7, FIS1, FLG, FLG2, FLOT1, FLOT2, FN3K, FTH1, FTL, GABARAPL2, GANAB, GAPDH, GAPVD1, GCC2, GCLC, GCLM, GDE1, GDI2, GET3, GFUS, GGCT, GIPR, GLIPR2, GLO1, GLOD4, GLRX, GMFB, GMPR, GMPR2, GNA11, GNA13, GNAI2, GNAI3, GNAQ, GNAS, GNB1, GNB2, GNG5, GOLGA7, GOLM1, GOLT1B, GOT1, GPI, GPX1, GPX4, GRHPR, GRK6, GSDMA, GSN, GSR, GSS, GSTM2, GSTM5, GSTO1, GSTP1, GUCD1, GYPA, GYPC, H2AC21, H4C1, HACD3, HAGH, HBA1, HBB, HBD, HBG1, HBG2, HBQ1, HDHD2, HEBP1, HM13, HMBS, HNRNPK, HPCAL1, HPRT1, HRAS, HRNR, HSD17B12, HSP90AA1, HSP90B1, HSPA2, HSPA5, HSPA8, HSPB1, ICAM4, IER3IP1, ILF2, ILF3, IPO5, IPO7, JAGN1, JUP, KATNAL2, KCNN4, KEL, KPLCE, KPNB1, KRAS, KRT1, KRT10, KRT13, KRT14, KRT16, KRT17, KRT19, KRT2, KRT4, KRT5, KRT6A, KRT6B, KRT6C, KRT77, KRT78, KRT80, KRT9, LAMP1, LANCL1, LANCL2, LASP1, LCP1, LDHA, LDHB, LGALS3, LGALS7, LGALS9, LIN7C, LMAN1, LMAN2, LMNA, LNPEP, LNPK, LTF, LXN, LYZ, MAN2C1, MAT2A, MBLAC2, MBOAT2, MDH1, METAP2, MFSD2B, MGST2, MIB1, MIF, MPDU1, MPP1, MPP7, MPST, MPZL1, MSN, MTAP, MTHFD1, MTPN, MYADM, MYG1, MYH9, MYL4, NAP1L1, NAP1L4, NAPA, NAPG, NAPRT, NAXE, NBAS, NCCRP1, NCEH1, NCSTN, NECTIN1, NEDD4L, NEDD8, NF2, NIF3L1, NME1, NME2, NPEPPS, NPTN, NQO2, NRAS, NSF, NUDT1, NUDT5, NUTF2, P4HB, PA2G4, PAFAH1B3, PAICS, PALS2, PARK7, PCBP1, PCMT1, PDCD6, PDCD6IP, PDIA3, PDZK1IP1, PEBP1, PEF1, PEPD, PGD, PGK1, PGLS, PGM2, PGRMC1, PGRMC2, PI4K2A, PIEZO1, PIP, PIP4K2A, PIP4P1, PIP5K1A, PITHD1, PITPNA, PITPNB, PKLR, PKP1, PLA2G4A, PLD1, PLIN3, PLP2, PLSCR1, PLSCR4, PNP, PNPLA6, POF1B, POLR2A, PPCDC, PPIA, PPIB, PPP1CA, PPP1CC, PPP2CA, PPP2R1A, PPP2R1B, PPP2R5B, PPP5C, PPP6C, PRAF2, PRDX1, PRDX2, PRDX4, PRDX6, PREP, PRKACA, PRKACB, PRKAR1A, PRKAR1B, PRKCSH, PRMT5, PRNP, PRPS1, PRRC1, PSMA1, PSMA2, PSMA3, PSMA4, PSMA5, PSMA6, PSMA7, PSMB1, PSMB2, PSMB3, PSMB4, PSMB5, PSMB6, PSMB7, PSMC1, PSMC2, PSMC3, PSMC5, PSMC6, PSMD11, PSMD12, PSMD14, PSMD2, PSMD3, PSMD4, PSMD6, PSMD7, PSMF1, PURA, PYCR3, RAB10, RAB11B, RAB14, RAB18, RAB1A, RAB1B, RAB21, RAB23, RAB2A, RAB2B, RAB35, RAB39A, RAB5A, RAB5B, RAB5C, RAB6A, RAB6B, RAB6C, RAB7A, RAB8A, RAB8B, RAC1, RAD23A, RALA, RALB, RAN, RAP1A, RAP1B, RAP2A, RAP2B, RBKS, RDH11, RDX, REEP5, RELL1, RER1, RETREG2, REXO2, RHAG, RHCE, RHOA, RHOT2, RNF11, RNF123, RNH1, RP2, RPIA, RPL10A, RPL12, RPL8, RPN1, RTN3, RTN4, RUVBL1, RUVBL2, S100A4, S100A6, S100A7, S100A8, S100A9, SACM1L, SBSN, SCAMP4, SCCPDH, SCFD1, SCGB1D2, SEC11A, SEC22B, SEC61A1, SEC61B, SELENBP1, SELENOT, SEMA7A, SEMG1, SEMG2, SERPINB1, SERPINB12, SERPINB3, SERPINC1, SFT2D2, SGTA, SH3BGRL, SH3BGRL2, SH3BGRL3, SKP1, SLC12A6, SLC12A7, SLC14A1, SLC16A1, SLC22A23, SLC29A1, SLC2A1, SLC2A14, SLC2A4, SLC30A1, SLC37A4, SLC40A1, SLC43A1, SLC43A3, SLC44A1, SLC44A2, SLC4A1, SLC7A1, SMIM1, SMIM5, SNAP23, SNCA, SOD1, SPCS2, SPRYD7, SPTA1, SPTB, SRCAP, SRI, SSR1, SSR4, ST13, STIP1, STK11, STOM, STUB1, STX11, STX12, STX2, STX4, STX6, STX7, STXBP2, STXBP3, SURF4, SVIP, SYNCRIP, SYNGR1, SYNGR2, SYPL1, TAGLN2, TALDO1, TBC1D15, TBC1D24, TCP1, TGM1, TGM2, TGM3, THEM6, THOP1, TKT, TLCD4, TMBIM1, TMC6, TMC8, TMCC2, TMCO1, TMED1, TMED10, TMED2, TMED4, TMED7, TMED9, TMEM14C, TMEM167A, TMEM205, TMEM222, TMEM237, TMEM245, TMEM33, TMEM63B, TMOD1, TMPPE, TMT1A, TMX1, TMX4, TP53I3, TPI1, TPM1, TPM3, TPP2, TRAP1, TSG101, TSN, TSNAX, TUBB4A, TXN, TXNDC17, TXNDC5, TXNL1, TXNRD1, UBA1, UBAC1, UBE2N, UBE2O, UBE2V1, UGGT1, UROD, USE1, USP14, USP15, USP7, VAC14, VAMP2, VAMP3, VAPA, VAT1, VCP, VKORC1L1, VPS13A, VPS28, VPS37C, VPS45, VTI1B, WBP2, WDR37, WDR91, XK, XPNPEP1, XPO1, YBX3, YIPF6, YOD1, YWHAB, YWHAE, YWHAG, YWHAH, YWHAQ, YWHAZ, ZDHHC20, ZDHHC3, ZNF419
Column: mmc2.xlsx-Tab_2_-_PYR_lysate-PG_Genes; mmc2.xlsx-Tab_3_-_ATV_lysate-PG_Genes

Genes (803): A2M, ABCA7, ABCB6, ABCC1, ABCC4, ABCC5, ABCG2, ABHD14B, ABHD16A, ACHE, ACKR1, ACLY, ACP1, ACSL3, ACSL4, ACSL5, ACSL6, ACTB, ACYP1, ADA, ADD1, ADD2, ADD3, ADGRG4, ADH5, ADISSP, ADK, ADSL, AGO2, AGPAT3, AHCY, AK1, AKR1B1, AKR7A2, ALAD, ALB, ALDH1A1, ALDH9A1, ALDOA, ANK1, ANK2, ANXA1, ANXA2, ANXA4, ANXA7, AP1B1, AP2A1, AP2A2, AP2B1, AP2M1, AP2S1, APEH, APH1A, APIP, APMAP, APOA1, APOC3, APOH, APOL3, AQP1, ARF6, ARG1, ARHGDIA, ARL15, ARL6IP1, ARL6IP5, ARRB1, ARRB2, ART4, ASL, ATIC, ATL2, ATL3, ATP11B, ATP11C, ATP1A1, ATP1B2, ATP1B3, ATP2A2, ATP2B1, ATP2B4, ATP5F1A, ATP5F1B, ATP6V0A1, ATP6V0C, ATP6V0D1, ATP6V1B2, ATP6V1C2, ATP7A, ATP7B, AZGP1, BAG2, BCAM, BCAP29, BKGD, BLMH, BLTP2, BLVRA, BLVRB, BNIP1, BOLA2, BPGM, BSG, BTN2A1, C1orf198, C2CD2L, C3, C4A, C4B, C4BPA, C9, CA1, CA2, CA3, CAB39, CALD1, CALML3, CALML5, CALR, CAND1, CANX, CAP1, CAPN1, CAPN5, CAPNS1, CAPZA1, CAPZA2, CAPZB, CASP14, CAT, CBR1, CCRL2, CCS, CCT2, CCT3, CCT4, CCT5, CCT6A, CCT7, CCT8, CD151, CD38, CD44, CD47, CD55, CD58, CD59, CD82, CD99, CDC42, CDC42SE2, CDC50A, CDIPT, CDSN, CHID1, CHMP4A, CHMP6, CIB1, CISD2, CLASP1, CLDND1, CLTA, CLTB, CLTC, CMBL, CNIH4, CNP, CNRIP1, COMT, CPNE3, CPOX, CPPED1, CPT1A, CR1, CRYGD, CSNK1A1, CSNK1G2, CSNK1G3, CSNK2A1, CSTA, CSTB, CTDSP1, CTSD, CUL1, CXADR, CYB5A, CYB5B, CYB5R3, CYBRD1, CYRIB, CYSTM1, CZIB, DAAM1, DCD, DCXR, DDB1, DDI2, DDOST, DDX23, DENR, DHRS11, DHRS7B, DHX9, DIAPH1, DLG1, DMGDH, DMTN, DNA2, DNAJA4, DNAJB1, DNAJB11, DNAJB2, DNAJC13, DNAJC5, DNM2, DPP3, DSC1, DSC3, DSG1, DSP, DYNLL2, EBP, ECM1, EEF2, EFNB1, EHD1, EHD3, EIF2S1, EIF2S2, EIF2S3, EIF4A2, EIF4B, EIF5A, EIF6, EMD, ENDOD1, ENO1, ENO2, EPB41, EPB41L2, EPB42, EPHX1, ERBIN, ERGIC1, ERGIC3, ERMAP, ERP44, ESD, ESYT1, ESYT2, F11R, F8, FABP5, FAH, FAHD2A, FAM234A, FBXO7, FCHO2, FDPS, FIS1, FKBP4, FLG, FLG2, FLOT1, FLOT2, FN3K, FSCN1, FTH1, GABARAPL2, GANAB, GAPDH, GAPVD1, GCC2, GCLC, GCLM, GDE1, GDI1, GDI2, GET3, GFUS, GGCT, GIPR, GLIPR2, GLO1, GLOD4, GLRX, GMDS, GMFB, GMPR, GMPR2, GNA11, GNA13, GNAI2, GNAI3, GNAQ, GNAS, GNB1, GNB2, GNB4, GNG5, GOLGA7, GOLM1, GOLT1B, GOT1, GPI, GPX1, GPX4, GRHPR, GRK6, GSDMA, GSN, GSR, GSS, GSTM2, GSTM3, GSTO1, GSTP1, GUCD1, GYPA, GYPC, H3-7, H4C1, HACD3, HAGH, HBA1, HBB, HBD, HBG1, HBG2, HBQ1, HDHD2, HEBP1, HLA-C, HM13, HMBS, HNRNPK, HPRT1, HRAS, HRNR, HSD17B12, HSP90AA1, HSP90B1, HSPA2, HSPA5, HSPA8, HSPB1, ICAM4, IDE, IER3IP1, IPO5, IPO7, JAGN1, JUP, KATNAL2, KCNN4, KEL, KPLCE, KPNB1, KRAS, KRT1, KRT10, KRT13, KRT14, KRT16, KRT17, KRT19, KRT2, KRT4, KRT5, KRT6A, KRT6B, KRT6C, KRT77, KRT78, KRT80, KRT9, LAMP1, LANCL1, LANCL2, LASP1, LCLAT1, LCP1, LDHA, LDHB, LGALS3, LGALS9, LIN7C, LMAN1, LMAN2, LMNA, LNPEP, LNPK, LRRC59, LTF, LXN, LYZ, MAN2C1, MAT2A, MBLAC2, MBOAT2, MDH1, METAP2, MFSD2B, MGST2, MIF, MINPP1, MPDU1, MPP1, MPP7, MPST, MPZL1, MSN, MTAP, MTHFD1, MTPN, MYADM, MYG1, MYH9, MYL4, NAP1L1, NAP1L4, NAPA, NAPG, NAPRT, NAXE, NBAS, NCCRP1, NCEH1, NCSTN, NEB, NECTIN1, NEDD4L, NEDD8, NF2, NIF3L1, NME1, NME2, NPEPPS, NPTN, NQO2, NRAS, NSF, NUDT1, NUDT5, NUP155, NUTF2, OLA1, OXSR1, P4HB, PA2G4, PAFAH1B1, PAFAH1B3, PAICS, PALS2, PARK7, PCBP1, PCMT1, PDCD6, PDCD6IP, PDIA3, PDZK1IP1, PEBP1, PEPD, PGD, PGK1, PGLS, PGM2, PGRMC1, PGRMC2, PI4K2A, PIEZO1, PIP, PIP4K2A, PIP4P1, PIP5K1A, PITHD1, PITPNA, PITPNB, PKLR, PKP1, PLD1, PLIN3, PLP2, PLSCR1, PLSCR4, PNP, PNPLA6, POF1B, POLR2A, PPCDC, PPIA, PPIB, PPME1, PPP1CA, PPP1CC, PPP2CA, PPP2R1A, PPP2R1B, PPP2R5B, PPP5C, PPP6C, PRAF2, PRDX1, PRDX2, PRDX4, PRDX6, PREP, PRH1, PRKACA, PRKACB, PRKAR1A, PRKAR1B, PRKCSH, PRMT5, PRNP, PRPF8, PRPS1, PRRC1, PSMA1, PSMA2, PSMA3, PSMA4, PSMA5, PSMA6, PSMA7, PSMB1, PSMB2, PSMB3, PSMB4, PSMB5, PSMB6, PSMB7, PSMC1, PSMC2, PSMC3, PSMC4, PSMC5, PSMC6, PSMD1, PSMD11, PSMD12, PSMD13, PSMD14, PSMD2, PSMD3, PSMD4, PSMD5, PSMD6, PSMD7, PSMF1, PTPA, PTPRA, PURA, PYCR3, RAB10, RAB11B, RAB14, RAB18, RAB1A, RAB1B, RAB21, RAB23, RAB2A, RAB2B, RAB35, RAB39A, RAB3GAP2, RAB5A, RAB5B, RAB5C, RAB6A, RAB6B, RAB6C, RAB7A, RAB8A, RAB8B, RAC1, RAD23A, RALA, RALB, RAN, RAP1A, RAP1B, RAP2A, RAP2B, RBKS, RDH11, RDX, REEP5, RELL1, RER1, RETREG2, REXO2, RHAG, RHCE, RHOA, RHOT2, RNF123, RNH1, RP2, RPIA, RPL10A, RPL12, RPN1, RTN3, RTN4, RUVBL1, RUVBL2, S100A11, S100A4, S100A6, S100A7, S100A8, S100A9, SACM1L, SBSN, SCAMP4, SCCPDH, SCFD1, SCFD2, SCGB1D2, SDF2L1, SEC11A, SEC22B, SEC61A1, SEC61B, SEC62, SELENBP1, SELENOT, SEMA7A, SEMG1, SEMG2, SERPINB1, SERPINB12, SERPINB3, SERPINC1, SFT2D2, SGTA, SH3BGRL, SH3BGRL2, SH3BGRL3, SKIC2, SKP1, SLC12A6, SLC12A7, SLC14A1, SLC16A1, SLC22A23, SLC25A3, SLC25A5, SLC27A2, SLC29A1, SLC2A1, SLC2A14, SLC2A4, SLC30A1, SLC37A4, SLC40A1, SLC43A1, SLC43A2, SLC43A3, SLC44A1, SLC44A2, SLC4A1, SLC7A1, SMIM1, SMIM5, SNAP23, SNCA, SNX2, SNX22, SOD1, SPCS2, SPRYD7, SPTA1, SPTB, SRCAP, SRI, SSR1, SSR4, ST13, STIP1, STK11, STOM, STUB1, STX11, STX12, STX16, STX2, STX4, STX7, STXBP2, STXBP3, SURF4, SVIP, SYNCRIP, SYNE2, SYNGR1, SYNGR2, SYPL1, TAGLN2, TALDO1, TBC1D15, TBC1D24, TCP1, TGM1, TGM2, TGM3, THEM6, THOP1, TKT, TLCD4, TMBIM1, TMC6, TMC8, TMCC2, TMCO1, TMED1, TMED10, TMED2, TMED4, TMED7, TMED9, TMEM109, TMEM14C, TMEM167A, TMEM205, TMEM222, TMEM237, TMEM245, TMEM63B, TMOD1, TMPPE, TMT1A, TMX1, TMX4, TP53I3, TPI1, TPM1, TPM3, TPP2, TRANK1, TRAP1, TSG101, TSN, TSNAX, TUBB4A, TXN, TXNDC17, TXNDC5, TXNL1, TXNRD1, UBA1, UBAC1, UBE2N, UBE2O, UBE2V1, UGGT1, UMAD1, UROD, USE1, USP14, USP15, USP25, USP5, USP7, VAC14, VAMP2, VAMP3, VAMP7, VAPA, VAPB, VAT1, VCP, VKORC1L1, VPS13A, VPS13C, VPS28, VPS37C, VPS45, VTI1B, WBP2, WDR1, WDR37, WDR91, XK, XPNPEP1, XPO1, YBX3, YIPF6, YOD1, YWHAB, YWHAE, YWHAG, YWHAH, YWHAQ, YWHAZ, ZDHHC14, ZDHHC20, ZDHHC3, ZG16B, ZNF419, ZW10
Column: mmc2.xlsx-Tab_4_-_CIP_lysate-PG_Genes

Paper: PMC12688689 (part 1 of 2)
